Paper: PMC6042324
Source: Rummagene, which extracts columns of genes from supplementary tables. Genes are given as human symbols even where the study used another organism, and not in the table's order.

Column: 13075_2018_1640_MOESM2_ESM.xlsx-工作表1-GeneSymbol
Caption: expressed in moDCs of patients with SLE compared with normal controls (fold change ≥ **2**)  Table S2. The specific information about the differentially expressed mRNAs. (XLSX 83 kb)
Genes (119): ABCD2, ACKR3, ACTL7A, ADAM15, AFDN, AHNAK2, ALOX5AP, AREG, ASIC3, ATF6B, C19orf81, CALD1, CAPN5, CBX2, CCL19, CD24, CDH2, CDR2L, CDYL2, CERS1, CLCN4, COL22A1, COL6A1, COL6A2, COL9A3, CPA3, DDX3Y, DIP2C, DMRTA1, DNAJC5B, EBF1, EFR3B, EIF1AY, EPN2, EPS8, ESPNL, FLT3LG, FN3K, G6PD, GNG2, GPAT2, GPER1, GPR50, GPT, GPX3, GPX8, HAS3, HBB, HDC, HERC6, HPGDS, IER3, IGSF6, IL15RA, ISOC2, ITGA3, KCNE5, KDM5D, KIR2DL4, KLF4, KLK8, KLRB1, KYNU, LIAT1, LRRD1, LURAP1, MAN1C1, METRN, MINDY4, MRC2, MTCL3, MYOG, NEURL1, NFKBIZ, NMT1, NPM3, OBSL1, OLFML1, PABIR3, PALD1, PCSK6, PF4, PITX1, PLCL1, PODXL, PTER, PTGDS, QPRT, RAB40B, RAP1GAP, RGS2, RPS4Y1, RPS4Y2, RRM2, RUNX2, SCP2, SEMA3G, SLC12A8, SLC26A9, SLC27A3, SLC7A2, SPIRE2, SPN, STK32C, SYNGR1, TMEM45A, TNS2, TNXB, TOM1L1, TOP2A, TPM2, UPB1, USP9Y, UTY, VAT1L, WHR1, ZBED2, ZBP1, ZFY
